Paper: PMC5846673
Gene lists read by software from the paper's tables and supplementary files (Rummagene). Names were converted to human gene symbols, whatever the organism studied; row order is not kept.

Column: ijmm-41-05-2724.nxml--Gene
Caption: β value difference <−0.15 (Table V) and 17 sites had a β ratio <0.67 (**Table VI**)  Seventeen CpG sites whose methylation status differed significantly (P<5.86×10−8) between atheromatous plaque lesions and plaque-free intima with a β ratio (plaque/plaque-free) of <0.67HOXA9HOXA6TUBA4B, TUBA4ACCDC62GDF6MYOM2TBX20RNASE6
Genes (7): MYOM2, HOXA6, CCDC62, RNASE6, HOXA9, GDF6, TBX20
